Paper: PMC8149695
Gene lists read by software from the paper's tables and supplementary files (Rummagene). Names were converted to human gene symbols, whatever the organism studied; row order is not kept.

Column: 41467_2021_23356_MOESM3_ESM.xlsx-Fig_5-Fig_5e
Genes (11): EOMES TCF7 CD27 CCR7 TBX21 BCL6 IL7R CD69 SELL CXCL13 ITGAE
